Paper: PMC10274648
Gene lists read by software from the paper's tables and supplementary files (Rummagene). Names were converted to human gene symbols, whatever the organism studied; row order is not kept.

Column: nihpp-2023.06.05.543769v1.pdf-1-AQR
Genes (6): RPS2 LSM11 SMNDC1 RPS3 RPS6 LARP7

Column: nihpp-2023.06.05.543769v1.pdf-1-EWSR1
Genes (6): SSB HNRNPU SPEN LBR SAFB TAF15

Column: nihpp-2023.06.05.543769v1.pdf-1-BUD13
Genes (6): HNRNPA1 HNRNPM HNRNPL HNRNPK FUS HNRNPC

Column: nihpp-2023.06.05.543769v1.pdf-1-PTBP1
Genes (5): TIAL1 TRA2A RBFOX2 SRSF9 TARDBP

Column: nihpp-2023.06.05.543769v1.pdf-1-CPSF6
Genes (5): DROSHA UPF1 XRN1 SLBP DGCR8

Column: nihpp-2023.06.05.543769v1.pdf-1-DDX55
Genes (6): DHX30 RBM15 DDX6 FASTKD2 NOLC1 ADAR

Column: nihpp-2023.06.05.543769v1.pdf-1-IMP1
Genes (5): PUM1 IMP3 LARP1 LARP4 LIN28B

Column: nihpp-2023.06.05.543769v1.pdf-102-G
Genes (9): FUBP3 HNRNPC RBFOX2 TRA2A PUM1 TAF15 FUS PCBP2 HNRNPL

Column: nihpp-2023.06.05.543769v1.pdf-108-Unnamed_0; NIHPP2023.06.05.543769v1-supplement-1.pdf-0-Unnamed_0
Caption: (iii) linking individual antibodies to their associated RNAs using split-and-pool barcoding (Figure 1A and **Supplemental Figure 1**)
Genes (18): DGCR8 UBAP2L SPEN TIA1 RPS3 ILF3 DDX52 DHX30 SMNDC1 AKAP1 NOLC1 FUS FXR2 SSB PUM2 AQR FASTKD2 DDX55

Column: nihpp-2023.06.05.543769v1.pdf-109-CPSF6; nihpp-2023.06.05.543769v1.pdf-109-CPSF6_1; NIHPP2023.06.05.543769v1-supplement-1.pdf-1-CPSF6; NIHPP2023.06.05.543769v1-supplement-1.pdf-1-CPSF6_1
Caption: (iii) linking individual antibodies to their associated RNAs using split-and-pool barcoding (Figure 1A and **Supplemental Figure 1**)
Genes (45): TAF15 ILF3 U2AF1 SMNDC1 TRA2A AQR DGCR8 DROSHA HNRNPM KHSRP NOLC1 PCBP2 LARP7 FUBP3 LARP1 RBM15 LIN28B PCBP1 SPEN SSB DDX55 SLBP FUS DDX6 RPS3 DHX30 RBFOX2 SAFB BUD13 FASTKD2 HNRNPA1 SRSF9 DDX52 TARDBP UPF1 TIAL1 HNRNPK WDR43 LBR ADAR LARP4 EWSR1 PTBP1 HNRNPC LSM11

Column: nihpp-2023.06.05.543769v1.pdf-110-TRA2A; NIHPP2023.06.05.543769v1-supplement-1.pdf-2-TRA2A
Caption: (iii) linking individual antibodies to their associated RNAs using split-and-pool barcoding (Figure 1A and **Supplemental Figure 1**)
Genes (7): LSM11 PUM1 TAF15 LARP4 U2AF1 IMP3 HNRNPU

Column: nihpp-2023.06.05.543769v1.pdf-110-PUM1_CST; NIHPP2023.06.05.543769v1-supplement-1.pdf-2-PUM1_CST
Caption: (iii) linking individual antibodies to their associated RNAs using split-and-pool barcoding (Figure 1A and **Supplemental Figure 1**)
Genes (5): U2AF1 LARP4 TAF15 AQR LSM11

Column: nihpp-2023.06.05.543769v1.pdf-111-Target_RBP; NIHPP2023.06.05.543769v1-supplement-1.pdf-3-Target_RBP
Caption: (iii) linking individual antibodies to their associated RNAs using split-and-pool barcoding (Figure 1A and **Supplemental Figure 1**)
Genes (44): U2AF1 SMNDC1 LBR RBM15 RPS3 DDX55 PCBP1 FASTKD2 RPS2 TAF15 EIF4G1 RBFOX2 NOLC1 EWSR1 PTBP1 LARP4 CPSF6 HNRNPC IMP3 HNRNPL ILF3 HNRNPK DDX52 EIF4E LIN28B BUD13 UPF1 SLBP DDX6 KHSRP DGCR8 LARP7 PUM1 DROSHA XRN1 FUBP3 RPS6 SSB TRA2A SPEN SAFB HNRNPU LARP1 AQR
